Gene lists read by software from the paper's tables and supplementary files (Rummagene). Names were converted to human gene symbols, whatever the organism studied; row order is not kept.

Genes (6): CBL EZH2 JAK2 RUNX1 TET2 TP53
Column: v1.xml-Table-Gene

Paper: PMC3183432
